Paper: PMC3058099
Source: Rummagene, which extracts columns of genes from supplementary tables. Genes are given as human symbols even where the study used another organism, and not in the table's order.

Column: 1476-4598-10-23.nxml--Gene_symbols
Caption: gene (FZR1) among the 49 dysregulated genes was significantly down-regulated (P < 0.05; Table **7**)  mRNA expression of the 49 dysregulated genes in aneuploid tumors relative to diploid tumorsPLK1AURKACCNB1BUB1CDC20TACC3CDC2ZWINTBUB3NDC80TPX2RAD21MAD2L2CDC23PPP1R2CENPEPTTG1BIRC5AURKBCCNB2KNTC1TTKCCNA2ESPL1CDKN1AMAD2L1SMC1L2NEK2FBXW7BUB1BUBDCCNB3CDC27ANAPC4MRE11AZWILCHBRCA2UBE2NRANSTAG1RAE1AURKCAURKAIP1PPP1CATACC1RASSF1AANAPC7PRCCUBE1CANAPC2FZR1HTERTMKI67ESR1
Genes (74): ANAPC1 ANAPC10 ANAPC11 ANAPC2 ANAPC4 ANAPC5 ANAPC7 AURKAIP1 AURKB AURKC BIRC5 BRCA1 BRCA2 BUB1 BUB1B BUB3 CCNA1 CCNA2 CCNB1 CCNB2 CCNB3 CDC16 CDC20 CDC23 CDC26 CDC27 CDC34 CDKN1A CENPE CEP250 CLASP1 CLASP2 CSE1L ESPL1 FBXO5 FBXW7 FZR1 HSPB1 KNTC1 MAD1L1 MAD2L1 MAD2L2 MRE11 NDC80 NEDD8 NEK2 PLK1 PPP1CA PPP1R2 PRCC PTTG1 RAD21 RAE1 RAN RASSF1 RCC1 RNF2 SMC1A SMC1B SMC3 STAG1 STAG2 TACC1 TACC2 TACC3 TPX2 TTK UBA3 UBD UBE2B UBE2N ZW10 ZWILCH ZWINT

Column: 1476-4598-10-23.nxml--Genes
Genes (52): ANAPC2 ANAPC4 ANAPC7 AURKA AURKAIP1 AURKB AURKC BIRC5 BRCA2 BUB1 BUB1B BUB3 CCNA2 CCNB1 CCNB2 CCNB3 CDC20 CDC23 CDC27 CDKN1A CENPE ESPL1 ESR1 FBXW7 FZR1 KNTC1 MAD2L1 MAD2L2 MKI67 MRE11 NDC80 NEK2 PLK1 PPP1CA PPP1R2 PRCC PTTG1 RAD21 RAE1 RAN RASSF1 SMC1B STAG1 TACC1 TACC3 TPX2 TTK UBA3 UBD UBE2N ZWILCH ZWINT
